Paper: PMC12535904
Gene lists read by software from the paper's tables and supplementary files (Rummagene). Names were converted to human gene symbols, whatever the organism studied; row order is not kept.

Column: Table1.xlsx-Table_S1-Supplementary_Table_1_Efferocytosis-related_genes
Genes (217): PPARG ITGB2 ANG VAMP7 APOE ARPC1A IL33 CD300LB P2RX1 ADORA2A SCARF1 C3 PLEKHM1 ITGB5 LAMP2 MPO RAB5B ALOX15B BAIAP3 ALOX12 IFNB1 OSBPL1A RILP WDFY3 ID3 PRKCE S100B AGER TLR9 CD47 WASF1 ELMO3 ADAM10 CASP3 TGFB1 HLA-F STAB1 ALDH2 UCP2 LGALS3 CLU PROS1 CX3CL1 P2RY1 P2RY6 UVRAG ADORA2B SIRPA ADAM9 FPR2 SFTPD IL1B PLG AIM2 IL18 ATG5 CD300A IRF3 EEA1 NTN1 ARPC3 RAB5A S1PR1 TLR2 THBS1 BECN1 RAB17 MON1B HLA-B FN1 ARPC2 ATG7 ATG12 AXL SPHK1 ITGAV RUBCN ABCC11 SIGLEC10 S100A4 GULP1 PIK3R4 S1PR3 THBS4 IL1RN S1PR4 MSR1 TGM2 CASP1 ENTPD1 PLAUR TREM2 STING1 CGAS NRP2 ICAM3 WHAMM SPHK2 ITGB1 ATG16L2 VTN LAMP1 TYRO3 EGLN3 IL18R1 PIK3C3 SIRT1 CD36 CCN1 TLR3 ARPC5 PLGRKT ITGB3 DOCK1 SYK CALR SIRT6 IGF2R FGL2 ARHGEF33 GAS6 ABCA1 PECAM1 XKR4 HAVCR1 ELMO2 WASL TGFB3 ATG101 ACKR2 SERPINA1 FPR3 ATG16L1 GATA2 RPS6KB2 S1PR2 HMGB1 MON1A LRP1 ATG3 MERTK PTPN6 TNFSF13B STX7 ARPC1B ANXA1 UBE2D3 SCARB1 PTPN11 CX3CR1 NLRP3 RHOA PLCG1 ITGB8 S100A9 ELANE ATG14 TRIO S1PR5 LILRB1 IL6 RAB7A CD14 GAPDH RAB5C GPR101 IL36G EDIL3 THBS3 TLR4 P2RY2 PANX1 TIMD4 ANXA2 RAB7B STAB2 IL1R1 WASF2 WAS ATG13 CD274 NCF1 NRF1 KNG1 XRCC4 CD5L ABCG1 HLA-C CD24 DYNLT1 HAVCR2 IL6R GPR18 NR1H3 CRK ARPC4 LGR6 QPCTL NR1H2 PHACTR1 WASF3 MBL2 SIAH2 MFGE8 MTOR ZBP1 NFE2L2 THBS2 IL1A GABARAP ICAM1 HLA-A CD300LF ELMO1 P2RX3 GPR37 NT5E

Column: Table1.xlsx-Table_S2-Supplementary_Table_2_M2_Macrophage_Polarization_genes
Genes (46): IL4R WNT7B EGF CTSD CTSA CLEC7A CD68 CCL24 IRF4 CCL20 CD276 VEGFA CCL17 IL1R2 CCL13 VEGFD VEGFB CCL18 LYVE1 FN1 IL10 CSF1R ARG1 MMP9 CTSB CD163 ARG2 MARCO VEGFC CD14 MMP14 FCER2 IL1RN MMP19 MRC1 TGFB2 TGFB1 TNFSF12 CD274 VTCN1 TGFB3 CD200R1 CCL22 CCL4 MSR1 TNFSF8

Column: Table1.xlsx-Table_S3-Supplementary_Table_3_DEGs_GSE96804
Genes (364): OGT MAMDC2 ETV1 NCKAP1L COL1A2 LAMA2 IL7R GOLGA6L9 EPB41L2 MALL OSMR PTEN DOCK9 PRELP PER3 PIEZO2 CD248 JCHAIN PNISR TGFB3 CCL2 CTSK NAIP SYTL2 C3AR1 SPDYE3 WSB1 RGS5 ITGB6 CAPN6 PTPRQ CCL19 TNFRSF12A RGPD6 SRPX2 IGFBP3 LAMC1 HTR2B SPDYE1 CD44 GUCY1A1 MS4A4A JAG1 VASH1 FOLR2 PXDN P2RY2 SLIT3 RGS17 HIF1A ADAM15 SACS CHRM3 ADAMTS1 LPAR6 MSR1 ENAH ITGBL1 TTC14 FABP4 SPATA31G1 CCL18 ADAM10 ANGPT2 FBLN5 CPE THBD HEYL NEXN COL14A1 DKK3 RGS4 NEFL P2RY14 PAG1 PMP22 TCIM FILIP1L UBASH3B NKTR CTHRC1 ABCG1 ACTA2 TLR7 NNMT IL33 SLITRK4 GZMK ZNF117 RELN SOX4 LUM PCDH17 ADH1C COL12A1 PCDHGA10 MAP4K4 EMB COLEC12 SVEP1 HSPG2 TPM1 CXCL6 UCHL1 VEGFC LTBP1 NT5E PAPPA2 RARRES1 MS4A4E GUCY1A2 VCAN MACF1 SLFN5 ADAMTS6 SAA1 FCER1A NRP2 COL15A1 ASPN DOCK4 CLEC2D CCNA2 SFRP4 CD24 COL10A1 NFE2L3 SYNE3 GNB4 CADM3 FAP NPIPB3 RHEX MOXD1 ANXA1 TGFB2 OMD DACT1 COL4A1 UNC5B CD84 PDE10A CYP1B1 GLIPR2 TMEM130 PDE1A RGS3 GXYLT2 OGN COL1A1 GFRA1 ISLR MN1 COL6A3 LIMA1 ANO1 RAB3B TTLL3 MTHFD1L FGF7 MICAL2 LGALS9 ADAMTS16 PTN MMP2 FMNL3 IGK TGFBI MILR1 ABCC9 PLVAP ANKRD36C HGF CPA4 IFI44 NID2 EDNRA KPNA2 BTLA SAMHD1 ANTXR1 PPP1R3C NTRK3 CD1C PAK3 MYLK3 PIK3R3 ADAM12 HPGDS MARCKS MPEG1 SLC6A6 EMP1 LY75 TM6SF1 ANKRD10 C1QC FMO3 NELL1 EBLN2 DSP CBFB LAMA4 CLU SMC5 CCL11 CLDN1 GPR18 PDGFRA FPR3 MFAP4 MARVELD1 TOP2A CTSC GPR183 HAVCR1 MS4A7 RNF213 ITGA11 SLC12A2 CP LRP2BP CD93 CREB5 TAGLN CIITA BHLHE41 ABCA6 LAMP5 RBM25 TPSAB1 MECOM HDAC9 COL8A1 IL32 TNC MFGE8 GPR65 MS4A6A THBS2 NEBL PLK2 SLC38A1 NPIPB13 TNFRSF21 ARHGAP15 BCL6B ABCA8 INSL4 TRIO ADAMTS5 PCDH18 IL18 DAPL1 RNASE6 MAK BIRC5 MAP3K1 SLC4A7 HNRNPU PLN MYOF VSIG4 VCAM1 ADH1B PCSK7 MKLN1 CFH SETBP1 MATN2 CORO1C HOXA11 OR51E1 RAPGEF5 PROM1 CRLF3 CDH2 TENT2 ACTN1 SPDYE5 NPIPA1 RASSF9 CCDC80 LYVE1 TSHZ2 HSPB6 CDH11 CD163 FABP5 FMOD CCND2 DCDC2 LPAR1 LAMC2 EBF1 KRT19 ADAMTSL3 MCAM CPA3 TAS2R5 EXT1 SFRP1 CASP3 AGAP4 C4A INHBA GOLGA6L10 MMP14 SKIL GPR34 C7 MRC2 SFRP2 BMP5 SPDYE8 NEGR1 DGKH DOCK10 MEST PTGS1 XAF1 SPARCL1 KCTD12 ITPKB APOC1 CAV1 ARGLU1 CDH6 EDNRB DDR2 GPR52 GOLGA8A AGAP6 ABI3BP F2RL2 EPHA3 FBN1 COL3A1 OLFML2B LUC7L ITIH2 ATP13A3 FN1 CCL21 PRSS23 MRC1 NMU IGFBP6 C3 DOCK11 NBPF15 POSTN MMP7 MYOZ2 ECM1 TAS2R43 NPIPB6 TRIM25 ARL4C LIX1 SERPINF1 MYH10 OMG GTF2H2

Column: Table1.xlsx-Table_S3-Unnamed_1
Genes (871): RTL8A ACY1 ANKS1B MAOA HBA2 MRPL11 SST VNN1 SLC22A6 CD274 PLAAT2 BBS1 IDH2 RGS2 PLEKHA5 PCK2 ZNF804A TLN2 ADH6 DACH1 NAP1L2 RRAS ATP6V1G3 SBSPON ARHGAP24 KDR PLPPR1 VEGFA TCEAL6 BAIAP2 UBXN6 HAO2 DDC CCDC148 ECI2 SLC37A4 CLEC3B MT1H RABAC1 PNMA1 ABHD14A-ACY1 WT1 FUOM PLCE1 ITGB5 LRP2 FBXO21 KLK7 AOX1 ERVMER34-1 ZNRF3 GRHPR IL33R SUGCT FTCD MSRB3 HPD DEMA1 CLIC5 DNAL1 TMEM107 CA12 PDZK1IP1 PTPRO FMN2 CSAG3 CCL4 SSNA1 ALB MTHFD2 RBP5 NDUFA7 DUSP1 CMAS SUCLG1 PHYH SH3BGRL2 GABARAPL1 NAT8 UQCR10 SPATA18 BLOC1S1 TMT1B EHHADH COX5A FPR1 SLC13A3 ENPEP LPCAT2 ARHGEF26 INSYN1 SLC28A1 ARG2 JUN TPPP3 NKG7 PRODH2 KHK SLC5A2 SLC22A11 NAPEPLD CFAP68 SCGB1D2 TGFBR2 ACAA2 HBA1 BST2 CPPED1 SPRYD4 TNNC1 CMTM8 NECAB1 SEMA5A APOH XYLT1 NAPSA TMEM244 JHY SLC5A12 TPRG1L VDR PLAAT4 NIT2 PRMT6 PCBD1 GRAMD1B BKGD GABARAP ABCC2 INF2 FRAT1 ALDH9A1 GSTA2 GABARAPL2 ERVFRD-1 CDADC1 B3GALT2 DIO1 ACOX2 PEBP1 RNF114 MRPL58 ATP5F1D CA2 MME CDH16 MRO WDR49 MRPS18A TMEM109 PIPOX ENPP6 STRADB G6PC1 RPP25L CALB1 KCNJ15 CPXM1 GATD3 RPS6KA6 ISOC2 ANGPTL1 SEMA3B PPBP IMP3 CMBL ACO2 GALM NECTIN2 DNAJB1 SYAP1 NDUFB5 RAET1E NQO2 CPNE4 FAM43A CES2 CERS6 GSTA5 HES1 ACSM2A ECM2 UQCRHL KL PC BEX3 GAS1 PTH1R GPX3 OGDHL MIB1 GSTA1 RANGRF AZGP1 APOD JUNB GCSH F3 MED11 TMEM200C TNS2 GSTK1 NPL DPP6 PARD6B CLYBL IYD ANGPTL3 DPEP1 EPB41L5 SLC7A9 ANK2 SH3RF1 HIGD2A FOS HSD11B2 PLCG2 FMO4 PLAT CPT1A TGFBR3 PTGDS CDH10 SDHAF4 MXRA8 KLK1 HBB PM20D2 NQO1 TNNI1 MRPS34 GIMAP7 MYCT1 ASB15 GTF2H5 CYFIP2 CX3CL1 NUDT16 PLPP3 FLT1 TALDO1 SLC23A3 RETREG1 SMPDL3A SLC25A20 SLC4A4 HSD17B2 SLC6A19 RASSF8 GDF15 MCM6 SELENOW CFAP20 C3orf85 PMVK FAM240A ALDH7A1 JMJD8 SAMD5 SEMA3G ARRDC2 RAB11B SIRPA CYB5A TSHZ1 SLC36A2 ETNK2 NPHS1 KNG1 THSD7A FLRT3 SLC45A1 UGT2B10 TACR1 ABRACL GLIPR1L2 MPC2 ETFB NR4A2 PARD6G PMEPA1 EPHA7 AGMAT NFKBIA MANEA ACO1 ASS1 PCMTD2 AGT CUBN NAA60 TMEM167B TRAPPC6A SLC44A2 ANKS4B ADGRE3 SLC7A7 CLTRN AKR7L KLF2 PAH APOE FOSB ANXA9 ID1 ARL2 TSPYL5 MSRA SLC25A39 CDA CRYAB PRDX6 CYP2B6 AFM ARHGAP19 NSMCE1 SEC61B SERPINA6 ATOH8 DPP4 KCNK5 AIFM1 TMEM207 GOT1 TNNT2 SALL1 CCBE1 HDDC2 TMEM160 AGXT2 SORD SFXN2 HSPA1L CYP4A22 SH3YL1 PLIN2 APOO SLC25A26 CLCNKB TINAG SLCO2A1 OR2T6 TMEM37 FAXDC2 PRUNE1 PPDPF GSTM3 CDKN1B APBA1 PRKAR2B DCXR LGALS2 SDC1 ENTPD5 CXCR1 S100A12 CYP3A7 COTL1 MMAB FBXO17 PCYOX1 PSAT1 C19orf53 LAMTOR4 CTSV ALDH6A1 DHRS3 MAL2 ALS2CL TMEM256 PRAP1 DHTKD1 FOLH1 HADH HSBP1L1 SMLR1 MBNL3 TUFM ECH1 RSPH3 RGN RASL11B SLC2A3 USP2 PCK1 L3MBTL3 GLYAT LNX2 GLDC SUCO CYP4A11 MRGPRF OR2T10 TM7SF2 ACSM5 AIF1L DEFA4 PTP4A1 SLC7A8 USH1C KGD4 BBOX1 MUC15 LDOC1 LOX ATP6V1F BCAM TMEM245 PRDM5 TMEM14A BST1 HOGA1 SLC34A1 NFIC GPR27 EMX2 GATM SLC2A2 SELL PHB1 ASPDH FAM81A S100A8 ZDHHC6 NME3 EPHX2 IMPA2 LDHB MORN2 S100A9 RAMP3 RASD1 PBLD AOC1 COX8A MNDA C5AR1 FAH TMEM174 FOXQ1 ACAA1 UMOD GOLIM4 APOM PMM1 SMIM24 NDUFA11 SLC2A12 NR4A3 CRYM RRAGD MTHFS FGF9 BTG2 CHI3L1 NFASC NPAS3 TMEM150C HEBP1 KLHL42 ERRFI1 MAFB SLC3A2 USP46 HGD CR1L MOCS1 PPARGC1A ESM1 SDC4 EGR1 BDH2 VNN2 ZNF124 ASB1 CDKN1C PLBD1 VPS28 BORCS7 MMUT FUT6 IQGAP2 SLC22A8 ANPEP ATP6V0D2 ACMSD CYSTM1 ZNF16 TMEM208 GLB1L2 SLCO4C1 FOLR1 TMEM178A CTDSPL BTBD3 MYL3 PDK2 SDHD TTR TRAM1L1 EXPH5 CENPS SLC6A13 FAM162A APLN BPHL MED21 BLVRB AS3MT ESRRG PAQR5 GBA3 DEPDC7 FKBP4 LRRC2 CFAP126 ZC3H7B CMTM2 B4GAT1 ATP5IF1 WWC2 PHYHIPL ALDH2 ZFP36 NDUFAB1 CLDND2 GRK3 CCDC91 FCGR3B RHCG MYL9 CHPT1 CKB GHITM NAMPT CXCR4 CITED2 MXD1 C1orf21 SLC12A3 PLG AP1M2 SLITRK2 LAMTOR5 WNT3 SPRY4 PRLR GSTA3 AQP9 CLIP3 SAT2 GADD45B APOC3 SLC4A1 MGST1 ELOB CENPX SLC16A12 ALDH8A1 SNTA1 CETP SMIM32 PNPLA4 FXYD1 PLAAT3 CYP4F3 DMGDH TRIM6 TMEM52B CXCR2 TREM1 DNAAF11 FN3K UNG TIMM13 DLL4 WIPF3 OCEL1 UGT2B28 SYNPO CR1 NDUFB7 HRG CXCL14 MAPT MYOZ1 RIPOR1 MT1HL1 FECH SDR42E1 SLC23A1 ACY3 RBM43 NINJ1 KCNJ10 DUSP9 FBP1 SNX27 CRABP1 ABAT ACSM3 CLDN8 NOX4 DCAF11 SLC39A5 CYP27B1 IGF1 ZER1 CA10 SLC13A2 CIAO2B DHRS4L2 EIF3M RBP4 CISD3 SLC22A12 NUPR1 BHMT2 AKR1A1 INSR MRPS7 ATF3 FREM2 ARRDC4 PVALB GAS6 SLC47A1 CCL23 GJA1 NKD1 BCL2A1 THNSL2 VTI1B MRLN SLC17A1 AIF1 PAM16 CSRNP1 SMIM10 TJP1 SLC17A3 FAM167B ID4 CPM NECAP1 DDIT4L KLF9 TTC38 PIGK ALKBH7 DNPH1 RNF181 XPNPEP2 EHD3 FMO1 TMEM106A TMED4 ASPA ACADSB SERPINA5 TM4SF5 HSD17B14 SDHB PAIP2B MDH2 SPTB CPNE8 ODC1 MUC13 DCTPP1 PALS1 MIOX NXPH2 BOK DAO PRDM1 PLGLB2 CFAP53 APPBP2 PI3 DEFB1 PROK2 MCCD1 SDHC AHCY FGF1 ACAT1 FABP1 EMC6 CHCHD2 NUAK2 TMOD2 FRMD3 TMEM98 ERO1B MT1G LRRC4 SLC16A9 AIP NR4A1 OXER1 SCN7A EVI2B ADAMTS19 PAQR7 VASN HSPA1A AK4 A1CF NBDY CTXN3 HERPUD1 RUSC2 MAGI2 ALDOB ACSM2B NLK KIRREL1 UPP2 TMEM88 GPAT3 ARL6IP4 GLYATL1 APOOL FUZ AKR7A3 TCF21 EMCN UBL5 QPRT GK SORT1 OAZ1 SUCLG2 SLC9A3 SLC16A4 NDUFV1 GALC SLC25A10 MT1X CDHR5 PDK4 TREH ARMH4 MACROD1 CNDP2 CTH SLC25A33 TACR3 ARHGAP5 FAM151A DNAJC12 FNBP1L PAK1 FOXC1 FAM229B ALPL KIAA1191 CDC14A G0S2 ITGA8 RNF152 PLTP ALDH1L1 PTGER3 MGAT5 TLR3 PTGS2 HSD17B8 TPMT IDH1 PCOLCE2 PXMP2 MRPL50 RBKS TYRO3 ACOT13 RGS1 FOXF1 ACE2 PEPD PRKACB IP6K3 UGT2B7 GMNC SLC5A10 FAM20B NUPR2 SUSD2 LMAN2 RIDA TSPAN2 SLC2A13 MTTP BHMT SPX BMP7 PRDX3 ALDH3A2 SLC25A1 DLG2 CAT TULP4 WDR83OS SCP2 STX11 LPL SLC17A5 CIRBP BMAL1 SLC13A1 RIPOR2 CTSH HIBADH MGAM AKR7A2 LRRC19 FPR2 GPD1 DDN GMDS WASL EGF HMGCL CEACAM1 RORC CSF3R RARRES2 MT1F ADI1 MCUR1 LGMN CLEC4E GBP4 HTRA1 TST RERG FAM180A ECHS1 TXN2 IVD HPGD BNIP3 SMCO3 FABP3 KLK6 MAML2 WDR72 SOST EEF1AKMT3 HLA-DRB1 GZMH SOCS3 PRDX2 DPYS NFIL3 MRPS35 CRYL1 C11orf71 GPR137B BLVRA ELP4 ZMYND12 RAB29 SMIM26 MRPL16 ARHGEF37 SLC27A2 SOWAHC GIPC2 PDZK1

Column: Table1.xlsx-Table_S4-Supplementary_Table_3_DEGs_GSE30122
Genes (355): RPAP3 GZMA POU2AF1 CDC20 LAPTM5 TFPI2 CD8A GZMK CLEC10A MCUB MOXD1 ANXA3 COL15A1 HTR2B TLR7 CD163 JCHAIN CSTA SERPINE2 NNMT ACKR1 KCNJ8 MGP TNFRSF17 PLA2G4A TGFBI SFRP1 IGSF6 COL5A2 FILIP1L CYTIP IGFLR1 FMO3 MRC1 CLEC7A PRKCB IDO1 PSMB9 TMPRSS4 STK10 SRPX TNFAIP6 CASP3 PLSCR1 PXDN CD38 BHLHE41 ADRA2A CST6 ARPC1B CYP24A1 TRIM16 LUM P2RY13 RARRES1 ZNF217 ECT2 C1QB STK39 MVP GCNT3 CPVL LYN SLC44A4 PFN1 SLPI SPARC C1S TNFSF10 BIRC3 TPM1 MARCKS TESC CDH6 LIPG HLA-DPA1 PROM1 HLA-DMA CPA3 BLNK NEU1 SELENOT TDO2 DACT1 LYZ NMI CXCL6 TKT CD69 SFRP4 LCN2 MMP7 HBB MNDA COL1A2 KLRB1 COL3A1 PID1 CTSK PDLIM1 VWF FCN1 CARMIL1 PSMB8 TMEM248 IFI16 SNF8 ILF2 KCTD12 SELL CD24 ZNF652 MELK DCK FHL2 STK26 CD53 TUBA1A TLR1 ADGRG6 SEL1L3 CXCL13 ALDH1A1 PRKX TES ADH1B CD48 MYC HLA-DRA XBP1 TSPAN13 RASGRP1 GPR65 IGLL5 PLAC8 BASP1 TMEM243 CFH FAS AHNAK2 HCLS1 LY96 PLK2 ARF5 CD3D LCP2 TUBA1C SFN IL7R DOCK2 VTCN1 CHST15 TYROBP GPR18 PSMB10 PLPP2 CDH11 CD1C TNFAIP8 ARHGAP15 C1RL THBS2 S100A4 P2RY14 ADRB2 FXYD5 FCGR2A LTF KRT8 AEBP1 CXCR4 HLA-DMB CCL19 GPR183 FGG CDCP1 ALOX5 CRISPLD2 CTSS ADAMDEC1 ARHGDIB FN1 CLEC4A IL10RA CCR7 ANXA1 WIPF1 PTPRE CD1D RNASE6 CD74 FKBP11 CD52 FCGR3B SOX4 TNMD CCR2 M6PR PLAAT4 TMSB10 PPIB CLU CLC FCGR2B C3 RRM2 HABP2 TUBA1B TRIM22 ACSL4 CXCL1 DHCR24 MS4A6A DHRS9 LTB TMSB4X KRT19 CH25H ARL4C CCL5 CD14 YWHAH IL32 ZEB2 SERPINH1 GABRP RASSF2 NDUFA10 POGLUT2 RCN1 CKLF FZD6 DYRK2 SERPINF1 MS4A4A ITM2C OLFM4 AGR2 ABCA8 LPGAT1 WFDC2 CD27 LY86 RUBCNL GPR171 ITGB2 QPCT SLC35F2 LCK FCER1G CORO1A PYCARD SAMSN1 FOLR2 IL33 NINJ2 APOBEC3B CELF2 NAA15 GPX1 TRIL NIBAN1 IGFBP6 HDAC9 REG1A CSF1R HLA-DPB1 NLGN4X PLEKHA1 LPXN C3AR1 HLA-C CRTAM GBP2 ARPC3 HBD SRGN MZB1 IL7 MARCKSL1 CAPG CSF2RB IFITM1 ISG20 SPON1 TNC B2M CASP1 FBLN5 HLA-DQA1 RAC2 GUCY1A1 VSIG4 LAMP3 CYB5R4 AKR1B10 VCAN VCAM1 CFB PSTPIP2 C1QA CFD IRF8 C7 COL4A1 ALDH1A3 GLOD4 STAB1 SOX9 FCER1A COL6A3 TIMP1 MMD RHOA CX3CR1 CXCL9 ENAH SAMHD1 TAGLN SLA ACTN1 HOPX EVI2A JAK1 ANXA2 SPP1 TAC1 HLA-B THEMIS2 JPT1 RPS5 PTPRC SPATS2 CLDN4 CD2 CRIP1 NCF2 VIM COMP GLIPR1 CFI EZH2 FSTL1 RUNX3 ADAMTSL3 IMPDH2 LPCAT1 SERPINA3 CHL1 EVI2B GZMB TSPAN1 SASH3 ACKR4 PPL

Column: Table1.xlsx-Table_S4-Unnamed_1
Genes (172): MAGI2 TGFBR3 SIK1 SORD GLYAT ELOVL4 RIDA MYOZ2 DCXR NEBL TACC2 KLK7 CALB1 VEGFA TYRP1 P3H2 CEL ACADSB NELL1 THSD7A BMP2 SLC14A1 SLC46A3 FMO4 NPR3 DACH1 DNMT3L ZNF804A CALM1 TPPP3 COL4A5 CLIP3 B3GALT2 KIRREL1 IGFBP1 GADD45B FGF9 KCNN2 ALDOB ABHD14A PLCL1 ZNF124 ACOX2 GADD45A SLC22A4 EFHD1 KANK3 APOH ALDH8A1 CRHBP HAO2 SALL1 C14orf132 ITGA8 ZNF91 MYH8 MTTP KNG1 KLK1 TNNI1 RASGRP3 NPHS1 ASB9 RBP4 IGF1 TNS2 C1orf21 FOSB COLGALT2 GADD45G USP2 DHRS3 AFM PC SOWAHC DDN CYP46A1 RALYL UMOD CD83 RNF220 NRIP2 TSPAN2 DUSP8 SLC31A2 KBTBD11 CDH10 ETNPPL PTGDS THY1 UPB1 B4GAT1 ARHGAP28 MTARC2 CCN6 FTCD PHYHIP G6PC1 HRG PER1 IQGAP2 FOXC1 APOD HS3ST3A1 TCEAL2 KL DPP6 NLK CTSV KMO APOLD1 NXF3 HPGD CA10 ALB CYP4F3 OPCML LIMS2 LPL G0S2 FCN3 CSRP1 AOC1 GHR CYP27B1 ITIH5 PIPOX BCAM CTNNBIP1 SERPINA6 TNNT2 ZBTB16 SST FBP1 ANGPTL3 ZGPAT EXPH5 DIP2C EGF PCDH9 EEF1AKMT3 SLC26A4 ARSF CFAP45 CES3 OLFML2A GC SOBP PDZD2 PTPRB PLCG2 CETP NTNG1 CYP26B1 EPB41L5 BHMT ESPL1 FMO5 NES PROC RIPOR1 CYP3A7 AVPI1 ESM1 KLHL3 GPC5 ASPA MME GOLIM4 ERVMER34-1 MCUR1 MXRA8
